Source: Rummagene, which extracts columns of genes from supplementary tables. Genes are given as human symbols even where the study used another organism, and not in the table's order.

Genes (60): ABCA1, ACE, ADD1, ADH1B, ADH1C, ADIPOQ, ADIPOR1, ADRB2, ADRB3, AGT, ALDH2, APOA1, APOA5, APOE, BHMT, CBS, CD14, CDKAL1, CETP, CHRNB2, COMT, CYP11B2, CYP17A1, CYP1A1, CYP1A2, ESR1, ESR2, FTO, GCK, GCKR, GNAS, IGF2BP2, IL10, IL13, IL2, IL4, IL6, KCNJ11, LIPC, MPO, MTHFD1, MTHFR, MTR, MTRR, NOS3, PPARD, PPARG, PPARGC1A, PRKAA2, PTPN11, RETN, SCARB1, SERPINC1, SHMT1, SLC30A8, SRD5A2, TAS2R38, TCF7L2, USF1, VDR
Column: je-21-223.nxml--Gene
Caption: The P value for departures from the Hardy–Weinberg equilibrium was less than 0.0**5**  Minor allele frequencies of 107 selected genetic polymorphisms (106 SNPs and 1 insertion/deletion polymorphism) by study areaTotalABCA1ACEADD1ADH1BADH1CADIPOQADIPOR1ADRB2ADRB3AGTAGTR1(ATR1)ALDH2APOA1APOA5APOEARNTL(BMAL1)ART4(DOK1)BHMTCBSCD14CDKAL1CDKN2A/BCETPCHRNB2COMTCYP1A1CYP1A2CYP11B2CYP17A1ESR1ESR2FTOGCKGCKRGNAS1IGF2BP2IL-1BIL-2IL-4IL-6IL-8IL-10IL-13KCNJ11LCAT/SLC12A4LIPCMPOMTHFD1MTHFRMTRMTRRNOS3PPARDPPARGPPARGC1APRKAA2PTGS2(COX2)PTPN11RETNSCARB1SERPINC1SHMT1SLC19A(RFC1)SLC30A8SRD5A2TAS2R38TCF7L2TNF-AUSF1VDR

Paper: PMC3899413
